Gene lists read by software from the paper's tables and supplementary files (Rummagene). Names were converted to human gene symbols, whatever the organism studied; row order is not kept.

Genes (8): SFTPC, SFTPB, PNLIP, PNLIPRP1, CTRC, GAPDH, CTRB1, CEL
Column: 535_2023_2055_MOESM2_ESM.xlsx-Table_S2-Supplemental_Table_2_Primers_for_quantitative_RT-PCR

Genes (50): C6orf58, ADH4, CDX2, APOB, REG3G, CHP2, DMBT1, SLC39A5, ANPEP, DEFA6, APOC3, CDH17, SPINK4, GIP, MS4A10, OTC, UGT2B7, DEFA5, HKDC1, SLC17A4, MUC17, GPA33, FABP1, MEP1A, OLFM4, SLC51A, CPS1, MEP1B, ABCG8, RBP2, MTTP, TRIM15, ZG16, SI, C3orf85, C17orf78, ERICH4, REG4, CLCA1, CCL20, XDH, REG1B, CCL25, SLC2A5, ABCG5, LRRC19, C11orf86, GBA3, APOA4, SLC6A4
Column: 535_2023_2055_MOESM2_ESM.xlsx-Table_S4-Supplemental_Table_4_Top_50_genes_upregulated_in_the_AIG_samples_compared_to_normal_samples_P_values_0_05

Genes (50): APOA4, C11orf86, MMP12, TRIM15, LY6D, SLC6A14, MUC17, LCN2, REG1B, SPINK4, RBP2, MMP7, PI3, DMBT1, FDCSP, SERPINA3, PLEKHS1, KYNU, REG4, SAA2, CCL18, UBD, VNN1, OLFM4, MIA, DEFB4A, ANPEP, DEFA6, DEFA5, CFI, CXCL1, CCL20, HKDC1, REG3G, CR2, CLCA1, GPA33, CHP2, C6orf58, GBA3, OTC, FABP1, BPIFB1, SLC2A5, MUC4, NEURL3, CHI3L1, TCL1A, REG3A, LAIR2
Column: 535_2023_2055_MOESM2_ESM.xlsx-Table_S6-Supplemental_Table_6_Top_50_genes_upregulated_in_the_HPG_samples_compared_to_normal_samples_P_values_0_05

Genes (25): DEFA5, PRAP1, FABP6, SPINK4, DPEP1, TSPAN8, ADAMDEC1, JCHAIN, KRT20, LGALS4, REG3A, PLA2G2A, TMEM176B, CDHR5, DEFA6, APOA4, CLCA1, OLFM4, PRR13, EPCAM, ANPEP, KRT8, PHGR1, KRT19, GUCA2A
Column: 535_2023_2055_MOESM2_ESM.xlsx-Table_S8-Supplemental_Table_8_Top_25_small_intestine-specific_genes_and_their_expression_levels_in_small_intestine_derived_from_the_GTEx_database

Genes (25): GKN1, KCNE2, CLDN18, MUC1, TFF2, ATP4B, AGR2, VSIG2, CYSTM1, CA9, AKR1B10, SST, ATP4A, ALDH1A1, LIPF, CXCL17, ANXA10, PGC, MUC6, CTSE, AKR7A3, TFF1, PSCA, PGA3, CA2
Column: 535_2023_2055_MOESM2_ESM.xlsx-Table_S9-Supplemental_Table_9_Top_25_stomach-specific_genes_and_their_expression_levels_in_stomach_derived_from_the_GTEx_database

Genes (25): CPO, SLC2A7, CEL, FEV, DNAJB7, PNLIPRP1, MSLN, PAPPA2, NKX2-1, PAX6, SHBG, FREM1, PNLIP, DEFB131B, ANKFN1, NKX6-2, SYNPR, SFTPB, TMIGD1, ONECUT1, SFTPC, CTRB1, CTRC, MRO, FAM234A
Column: 535_2023_2055_MOESM2_ESM.xlsx-Table_S10-Supplemental_Table_10_Top_25_AIG-specific_genes

Genes (25): CPA1, CEL, REG1B, PRSS1, PNLIPRP2, REG1A, CTRB1, PRSS2, CELA3A, SYCN, SPINK1, PRSS3, CPB1, CPA2, CLPS, PNLIPRP1, GP2, CTRB2, PLA2G1B, INS, PNLIP, CELA2A, CELA3B, CTRC, CUZD1
Column: 535_2023_2055_MOESM2_ESM.xlsx-Table_S11-Supplemental_Table_11_Top_25_pancreas-specific_genes_and_their_expression_levels_in_pancreas_derived_from_the_GTEx_database

Genes (25): SFTPC, ZFP36, HLA-DRA, A2M, AGER, FTL, SFTPA2, CD74, TAGLN2, AQP1, EPAS1, FCN3, CD59, SAT1, TIMP3, SFTPA1, IFI30, HLA-E, HLA-DRB1, RGCC, HLA-B, HLA-C, B2M, CTSD, SFTPB
Column: 535_2023_2055_MOESM2_ESM.xlsx-Table_S12-Supplemental_Table_12_Top_25_lung-specific_genes_and_their_expression_levels_in_lung_derived_from_the_GTEx_database

Genes (25): CXCR2, MSR1, FPR2, AQP9, IL6, MYBPC2, SGO1, PROK2, MLC1, SCRG1, IL17C, SEMG1, CLDN14, IGFN1, CXCL8, BHLHE22, S100A12, SERPINB7, HCAR3, CD1B, C1QTNF1, INHBA, DEFA3, APOBEC3A, TREM1
Column: 535_2023_2055_MOESM2_ESM.xlsx-Table_S13-Supplemental_Table_13_Top_25_HPG-specific_genes

Genes (37): KLHDC8A, S100A9, ETNPPL, ATP4B, PPP4R4, TRIM50, CKMT2, AQP4, TMEM184A, CHIA, FGG, GPR155, ATP4A, CXCR2, DEFA3, DEFB4A, LRRC3, FGB, PI3, GSTA3, S100A8, TREM1, PDILT, SPRR2A, FGA, LY6D, FNDC5, PTGER3, CBLIF, DRD5, SPRR1A, ABCA12, SIGLEC11, CKM, FABP3, AQP9, LAIR2
Column: 535_2023_2055_MOESM2_ESM.xlsx-Table_S14-Supplemental_Table_14_Top_50_genes_lowly_expressed_in_the_AIG_samples_compared_to_HPG_samples_P_values_0_05

Genes (50): CYP4F2, CHP2, DEFA6, PNLIP, C17orf78, MTTP, SLC51A, CPA1, GCG, MEP1B, CLPS, CELA3B, BTNL3, ABCG8, SI, MS4A10, FABP1, CELA3A, MLXIPL, CCL25, GBA3, SLC6A4, APOB, PCK1, RBP2, GUCA2A, UGT2B7, SLC5A11, ANXA13, SFTPB, APOC3, APOA1, DEFA5, ANPEP, CTRB1, APOA4, CLDN3, C3orf85, ABCG5, ZG16, CGA, GAST, MEP1A, SFTPC, CPS1, ERICH4, CLCA1, SLC17A4, TM4SF4, SLC39A5
Column: 535_2023_2055_MOESM2_ESM.xlsx-Table_S15-Supplemental_Table_15_Top_50_genes_highly_expressed_in_the_AIG_samples_compared_to_HPG_samples_P_values_0_05

Paper: PMC10810929
